Paper: PMC10799515
Gene lists read by software from the paper's tables and supplementary files (Rummagene). Names were converted to human gene symbols, whatever the organism studied; row order is not kept.

Column: 12967_2024_Article_4880.nxml-Table_1-Gene
Genes (7): BAX CXCL8 DDIT3 GCLC GSR GSTP1 HMOX1

Column: 12967_2024_4880_MOESM6_ESM.pdf-0-Unnamed_0
Genes (19): CAT GCLC GCLM GPX1 GSTP1 HMBS HMOX1 IDE MRPL13 NQO1 PARK7 PRDX1 PRDX3 SOD1 SOD2 SRXN1 TNF TXN TXN2

Column: 12967_2024_4880_MOESM6_ESM.pdf-19-Name
Genes (5): CXCL8 IL1RN TGFB1 TGFBR2 VEGFB
